Source: Rummagene, which extracts columns of genes from supplementary tables. Genes are given as human symbols even where the study used another organism, and not in the table's order.

Genes (2049): A2M, ABCA1, ABCC3, ABHD17A, ABL2, ABRACL, ACADVL, ACAP1, ACBD3, ACP1, ACP5, ACSL4, ACTA2, ACTB, ACTG1, ACTN1, ACTN4, ACTR2, ACTR3, ADA2, ADAM10, ADAM15, ADAM8, ADAM9, ADAMTS1, ADAP2, ADD1, ADGRA2, ADGRF5, ADGRL4, ADH5, ADI1, ADIRF, ADPGK, AEBP1, AFDN, AFF4, AGT, AHCYL1, AHNAK, AIF1, AIG1, AIMP1, AKAP13, AKAP9, AKR1A1, AKR1B1, AKR1C3, ALB, ALCAM, ALDH2, ALKBH7, ALOX5AP, ANAPC11, ANAPC16, ANKRD10, ANKRD11, ANKRD12, ANKRD28, ANP32B, ANTXR1, ANXA1, ANXA11, ANXA2, ANXA4, ANXA5, ANXA6, AP1S1, AP1S2, AP2M1, AP2S1, AP3S1, APBB1IP, APEX1, APH1A, APLP2, APOC1, APOE, APP, AQP1, ARF1, ARF4, ARF6, ARGLU1, ARHGAP18, ARHGAP29, ARHGAP5, ARHGDIB, ARHGEF12, ARID1B, ARID4B, ARID5B, ARL1, ARL2, ARL3, ARL4A, ARL4C, ARL6IP1, ARL6IP5, ARL8B, ARLN, ARMCX3, ARPC1A, ARPC1B, ARPC2, ARPC3, ARPC4, ARPC5, ARPC5L, ARRB2, ARRDC3, ASAH1, ASAP1, ASH1L, ASPH, ASPN, ATF3, ATF4, ATG3, ATOX1, ATP13A3, ATP1A1, ATP1B1, ATP1B3, ATP2B1, ATP5F1A, ATP5F1B, ATP5F1C, ATP5F1D, ATP5F1E, ATP5MC1, ATP5MC2, ATP5MC3, ATP5ME, ATP5MF, ATP5MG, ATP5MK, ATP5PD, ATP5PF, ATP5PO, ATP6AP1, ATP6AP2, ATP6V0B, ATP6V0D1, ATP6V0E1, ATP6V1B2, ATP6V1F, ATP6V1G1, ATRAID, ATRX, AXL, AZIN1, B2M, B4GALT1, BACE2, BAD, BAG3, BANF1, BANK1, BASP1, BAZ2B, BBLN, BBX, BCAM, BCAP29, BCAP31, BCAT1, BCL2A1, BCL2L1, BCLAF1, BEX3, BGN, BHLHE40, BICC1, BID, BIRC3, BLVRB, BMP2K, BMPR2, BNIP2, BNIP3L, BOD1L1, BPTF, BRD2, BRI3, BRK1, BROX, BSG, BST2, BTF3, BTG1, BTG2, BZW1, C11orf96, C12orf57, C12orf75, C19orf53, C1QA, C1QB, C1QC, C1R, C1S, C1orf122, C1orf162, C3, C3AR1, C5AR1, C5orf24, C6orf62, CACYBP, CALCRL, CALD1, CALM1, CALM2, CALM3, CALR, CALU, CAMK2N1, CAMLG, CAMTA1, CANX, CAP1, CAPG, CAPN1, CAPN2, CAPNS1, CAPZA1, CAPZA2, CAPZB, CARD16, CARHSP1, CASP1, CAST, CAV1, CAV2, CAVIN1, CAVIN3, CBX3, CCDC102B, CCDC47, CCDC50, CCDC80, CCDC85B, CCDC88A, CCL3, CCL3L1, CCL4, CCL4L2, CCL5, CCND1, CCNI, CCNL1, CCPG1, CCT2, CCT3, CCT4, CCT5, CCT8, CD14, CD151, CD163, CD164, CD2, CD24, CD248, CD2AP, CD300A, CD34, CD37, CD3D, CD3E, CD3G, CD4, CD44, CD46, CD48, CD52, CD53, CD55, CD59, CD63, CD68, CD69, CD74, CD79A, CD81, CD82, CD83, CD84, CD86, CD9, CD93, CD99, CDC37, CDC42, CDC50A, CDH1, CDH11, CDH5, CDK2AP2, CDV3, CEBPB, CEBPD, CELF2, CEMIP2, CEP170, CERCAM, CERS2, CFAP36, CFD, CFDP1, CFH, CFL1, CFLAR, CGN, CHCHD10, CHCHD2, CHCHD5, CHD9, CHMP1B, CHMP2A, CHP1, CHTOP, CHURC1, CIB1, CIRBP, CISD3, CITED4, CKAP4, CKLF, CKS1B, CLDN1, CLDN10, CLDN3, CLDN4, CLDN5, CLDN7, CLEC11A, CLEC14A, CLEC2B, CLEC7A, CLIC1, CLIC4, CLINT1, CLTA, CLTB, CLTC, CLU, CMIP, CMPK1, CMTM6, CNBP, CNDP2, CNIH4, CNN3, CNPY2, CNPY3, COA3, COA4, COA6, COL12A1, COL14A1, COL15A1, COL18A1, COL1A1, COL1A2, COL3A1, COL4A1, COL4A2, COL5A1, COL5A2, COL6A1, COL6A2, COL6A3, COL8A1, COMMD6, COMT, COPA, COPB2, COPS5, COPS6, COPS9, COPZ1, CORO1A, CORO1C, COTL1, COX17, COX20, COX4I1, COX5A, COX5B, COX6A1, COX6B1, COX6C, COX7A1, COX7A2, COX7A2L, COX7B, COX7C, COXFA4, COXFA4L2, COXFA4L3, CPA3, CPNE3, CPQ, CPVL, CREG1, CREM, CRIM1, CRIP2, CRISPLD2, CRTAP, CRYAB, CSDE1, CSF1, CSF1R, CSNK1A1, CSNK2A1, CSRP1, CSRP2, CST3, CSTB, CTHRC1, CTNNA1, CTNNB1, CTNND1, CTSA, CTSB, CTSC, CTSD, CTSH, CTSK, CTSL, CTSS, CTSZ, CTTN, CUTA, CUX1, CXADR, CXCL16, CXCL8, CXCR4, CXXC5, CYB5A, CYB5R3, CYBA, CYBB, CYBRD1, CYC1, CYCS, CYFIP1, CYP3A5, CYRIB, CYSTM1, CYTIP, CYYR1, DAB2, DAD1, DAP, DAP3, DAZAP2, DBI, DBNL, DCDC2, DCN, DCTN2, DCTN3, DDAH2, DDIT4, DDR2, DDRGK1, DDT, DDX17, DDX18, DDX21, DDX24, DDX3X, DDX46, DDX5, DECR1, DEFB1, DEGS1, DEPP1, DHRS7, DKK3, DLC1, DMKN, DNAJA1, DNAJB1, DNAJB11, DNAJB4, DNAJB6, DNAJC15, DNAJC19, DNAJC8, DNPH1, DOCK8, DOCK9, DPM3, DPP7, DPY30, DPYSL2, DRAM2, DRAP1, DSE, DSG2, DSP, DST, DSTN, DUSP1, DUSP2, DUSP23, DUSP6, DUT, DYNC1H1, DYNC1I2, DYNC1LI2, DYNLL1, DYNLRB1, DYNLT1, DYNLT3, ECE1, ECH1, ECHS1, ECI1, ECM1, ECSCR, EDNRA, EEA1, EEF1A1, EEF1B2, EEF1D, EEF2, EFEMP2, EFHD2, EFNA1, EFNB2, EGFL7, EGLN1, EGR1, EHD2, EHD4, EHF, EI24, EID1, EIF1, EIF1B, EIF2S2, EIF2S3, EIF3B, EIF3E, EIF3F, EIF3G, EIF3H, EIF3J, EIF3K, EIF3L, EIF4A1, EIF4A2, EIF4A3, EIF4B, EIF4G1, EIF4G2, EIF5, EIF5A, EIF5B, EIF6, ELF1, ELF3, ELK3, ELL2, ELOB, ELOC, EMC2, EMCN, EMILIN1, EMP1, EMP2, EMP3, ENAH, ENG, ENO1, ENSA, ENTPD1, ENY2, EPAS1, EPB41L2, EPCAM, EPN1, EPRS1, EPS8, EPSTI1, ERBB3, ERGIC3, ERH, ERLEC1, ERO1A, ERP44, ERRFI1, ESAM, ESD, ESF1, ETFA, ETFB, ETS1, ETS2, EVA1B, EVI2B, EVL, EWSR1, EZR, F11R, F2R, FAAP20, FABP5, FAM107B, FAM114A1, FAM133B, FAM162A, FAM167B, FAM177A1, FAM3C, FAM89B, FAP, FARP1, FAT1, FAU, FBL, FBLIM1, FBN1, FBP1, FCER1G, FCGR1A, FCGR2A, FCGR2B, FCGR3A, FCGRT, FDPS, FERMT2, FERMT3, FGFR1, FGL2, FHL2, FILIP1, FILIP1L, FIS1, FKBP10, FKBP1A, FKBP2, FLNA, FLOT1, FLT1, FMNL2, FN1, FNBP1, FNDC3B, FNIP2, FOS, FOSB, FOSL2, FOXN3, FOXP1, FPR3, FRMD4B, FSCN1, FSTL1, FTH1, FTL, FUNDC2, FUS, FXYD3, FXYD5, FYB1, FYN, G0S2, G3BP1, G3BP2, GAA, GABARAPL2, GADD45B, GADD45GIP1, GALNT1, GAPDH, GARRE1, GAS6, GATA2, GCC2, GDF15, GDI2, GEM, GFUS, GGT5, GIMAP4, GIMAP7, GINM1, GIPC1, GJA1, GLG1, GLIPR1, GLRX, GLRX5, GLUL, GM2A, GMFG, GMNN, GNA13, GNAI2, GNAQ, GNAS, GNB1, GNB2, GNB4, GNG11, GNG12, GNG5, GNS, GOLGA2, GOLGB1, GOLIM4, GOLM2, GOLPH3, GPAA1, GPBP1, GPCPD1, GPI, GPNMB, GPR183, GPSM3, GPX4, GPX8, GRAMD1A, GRB2, GRHPR, GRINA, GRN, GSN, GSTK1, GSTM3, GSTO1, GSTP1, GTF2H5, GTF2I, GUCY1A1, GUK1, GZMA, H1-0, H1-10, H1-2, H2AC6, H2AJ, H2AZ1, H2AZ2, H3-3A, H3-3B, HACD3, HADHB, HAVCR2, HAX1, HBEGF, HCFC1R1, HCLS1, HCST, HDAC7, HDC, HDGF, HDLBP, HEBP2, HECW2, HEG1, HERPUD1, HES1, HES4, HEXA, HEXB, HIF1A, HINT1, HLA-A, HLA-B, HLA-C, HLA-DMA, HLA-DMB, HLA-DPA1, HLA-DPB1, HLA-DQA1, HLA-DQB1, HLA-DRA, HLA-DRB1, HLA-DRB5, HLA-E, HLA-F, HM13, HMGB1, HMGN1, HMGN2, HMGN3, HMOX1, HNMT, HNRNPA0, HNRNPA1, HNRNPA2B1, HNRNPAB, HNRNPC, HNRNPD, HNRNPDL, HNRNPH1, HNRNPK, HNRNPM, HNRNPR, HNRNPU, HOOK2, HOOK3, HOPX, HP1BP3, HPGD, HPGDS, HSBP1, HSD17B11, HSP90AA1, HSP90AB1, HSP90B1, HSPA1A, HSPA1B, HSPA5, HSPA8, HSPB1, HSPD1, HSPE1, HSPG2, HSPH1, HTATIP2, HTRA1, HYAL2, IARS2, ICAM1, ICAM2, ID1, ID2, ID3, ID4, IDH2, IDS, IER2, IER3, IER3IP1, IER5, IER5L, IFI16, IFI27, IFI27L2, IFI30, IFI6, IFITM2, IFITM3, IFNGR1, IFNGR2, IGFBP4, IGFBP5, IGFBP7, IGSF6, IKBIP, IL13RA1, IL18, IL1B, IL1R1, IL32, IL33R, IL3RA, IL6ST, IL7R, ILF2, ILK, IMPDH2, INAFM1, INHBA, INSR, IQGAP1, IQGAP2, IRF1, IRF2BP2, IRS2, ISCU, ISG15, ISG20, ISLR, ISOC2, ITGA1, ITGA5, ITGA6, ITGAV, ITGAX, ITGB1, ITGB1BP1, ITGB2, ITGB5, ITM2A, ITM2B, ITM2C, ITPRIPL2, JAG1, JAK1, JMJD1C, JOSD2, JTB, JUN, JUNB, JUND, JUP, KANK2, KCNE4, KCTD12, KDELR1, KDELR2, KDM6B, KDR, KIT, KLF2, KLF4, KLF5, KLF6, KLF9, KMT2A, KMT2E, KRT10, KRT18, KRT19, KRT7, KRT8, KRTCAP2, KRTCAP3, KTN1, LACTB, LAD1, LAIR1, LAMA4, LAMB1, LAMB2, LAMC1, LAMP1, LAMP2, LAMTOR1, LAMTOR2, LAMTOR4, LAMTOR5, LAP3, LAPTM4A, LAPTM4B, LAPTM5, LAT, LBH, LCP1, LCP2, LDB2, LDHA, LDHB, LEPROT, LEPROTL1, LGALS1, LGALS3, LGALS3BP, LGALS4, LGALS9, LGMN, LHFPL2, LHFPL6, LILRB4, LIMA1, LIMCH1, LIMS1, LIPA, LITAF, LLGL2, LMAN1, LMAN2, LMNA, LMO2, LMO4, LMO7, LOXL2, LPAR6, LPGAT1, LPP, LRP1, LRP10, LRPAP1, LRRC32, LRRFIP1, LSM4, LSP1, LSR, LST1, LTAP1, LTB, LTBP1, LTBP4, LTBR, LTC4S, LUC7L3, LUM, LUZP1, LY6E, LY86, LY96, LYN, LYZ, M6PR, MACF1, MACROH2A1, MAFB, MAGED2, MAL2, MAP1B, MAP1LC3A, MAP1LC3B, MAP3K13, MAP3K2, MAP3K20, MAP3K8, MAP4, MAP4K4, MARCKS, MARCKSL1, MAST4, MAT2A, MBNL1, MBNL2, MCAM, MCL1, MCRIP1, MDH1, MDH2, MDK, MDM4, MEF2A, MEF2C, METAP2, METRN, METRNL, METTL26, METTL5, MFGE8, MFSD1, MGAT1, MGAT4A, MGLL, MGP, MGST1, MGST2, MGST3, MIDN, MIEN1, MIF, MLEC, MLF2, MMP11, MMP14, MMP2, MMP24OS, MMP7, MMRN2, MNDA, MOB1A, MORF4L1, MORF4L2, MPC2, MPG, MPLKIP, MPP1, MPRIP, MPST, MRC2, MRFAP1, MRPL13, MRPL14, MRPL18, MRPL24, MRPL27, MRPL33, MRPL40, MRPL43, MRPL51, MRPL52, MRPL55, MRPS12, MRPS16, MRPS21, MRPS34, MRPS5, MS4A1, MS4A2, MS4A4A, MS4A6A, MS4A7, MSN, MSR1, MSRB2, MSRB3, MT-CO1, MT-CO2, MT-CO3, MT-CYB, MT-ND2, MT-ND3, MT-ND4, MT-ND4L, MT-ND5, MT1E, MT1X, MT2A, MTCH1, MTDH, MTPN, MTUS1, MTX1, MVP, MXD1, MXRA7, MXRA8, MYADM, MYCBP2, MYCT1, MYDGF, MYH9, MYL12B, MYL6, MYL9, MYLK, MYO1C, MYO6, MYO9B, MZT2A, MZT2B, N4BP2L2, NAA10, NAA20, NAA38, NABP1, NACA, NAGK, NAMPT, NANS, NAP1L1, NARS1, NASP, NAXE, NBL1, NCF2, NCKAP1, NCKAP1L, NCOA4, NCOR2, NDN, NDRG1, NDUFA1, NDUFA11, NDUFA12, NDUFA6, NDUFAB1, NDUFAF3, NDUFB10, NDUFB11, NDUFB3, NDUFB4, NDUFB5, NDUFB7, NDUFB9, NDUFC1, NDUFC2, NDUFS2, NDUFS4, NDUFS5, NDUFS6, NDUFS7, NDUFV3, NECTIN2, NEDD9, NENF, NEXN, NFAT5, NFE2L2, NFIA, NFIB, NFIC, NFKB1, NFKBIA, NFKBIZ, NHERF1, NHERF2, NHP2, NICOL1, NID1, NINJ1, NKTR, NME1, NME3, NME4, NNMT, NOP53, NOTCH3, NOTCH4, NPC2, NPDC1, NPEPPS, NPM1, NPTN, NR2F1, NR2F2, NR4A1, NR4A2, NR4A3, NREP, NRP1, NRP2, NSA2, NSMCE1, NT5C, NTM, NUCB1, NUCB2, NUCKS1, NUCLEOLIN, NUDC, NUPR1, OAT, OAZ1, OCIAD1, OCIAD2, ODF2L, OGFRL1, OLR1, ORMDL2, OS9, OSBPL8, OST4, OSTC, OSTF1, P4HA1, P4HB, PA2G4, PABPC1, PABPC4, PAFAH1B3, PAIP1, PAIP2, PAK2, PALLD, PALMD, PAPOLA, PARK7, PARP14, PARVA, PAWR, PCBD1, PCBP1, PCBP2, PCDH17, PCM1, PCMTD1, PCOLCE, PDCD4, PDCD5, PDCD6, PDE4B, PDGFA, PDGFRB, PDIA3, PDIA4, PDIA6, PDLIM1, PDLIM2, PDLIM3, PDLIM5, PDLIM7, PDXK, PDZK1IP1, PEA15, PEBP1, PECAM1, PERP, PFDN2, PFDN5, PFDN6, PFN1, PGAM1, PGK1, PGRMC1, PHACTR1, PHACTR2, PHB1, PHB2, PHC2, PHF14, PHLDA1, PHLDA2, PHLDA3, PHLDB1, PHPT1, PICALM, PIK3C2A, PILRA, PIM3, PKIG, PKM, PLAC9, PLAT, PLAUR, PLCB1, PLD3, PLEC, PLEK, PLEKHA1, PLEKHB2, PLEKHO1, PLIN2, PLIN3, PLK2, PLK3, PLOD2, PLP2, PLPP1, PLPP2, PLPP3, PLS3, PLSCR1, PLTP, PLVAP, PLXDC2, PLXNB2, PLXND1, PMEPA1, PMP22, PMVK, PNISR, PNKD, PNN, PNP, PNRC1, PODXL, POGZ, POLR1F, POLR2H, POLR2I, POLR2K, POLR2L, POMP, PON2, POSTN, PPA1, PPDPF, PPFIBP1, PPIA, PPIB, PPIC, PPIF, PPIG, PPM1G, PPP1CA, PPP1CB, PPP1CC, PPP1R12A, PPP1R14A, PPP1R14B, PPP1R15A, PPP1R15B, PPP1R16A, PPP2CB, PPP2R1A, PPP2R2A, PPP2R5C, PPP3CA, PPT1, PRCP, PRDM2, PRDX1, PRDX2, PRDX3, PRDX4, PRDX5, PRDX6, PRELP, PRKAR1A, PRKCSH, PRKG1, PRMT1, PRNP, PRPF38B, PRR13, PRRC2C, PRRX1, PRSS23, PSAP, PSENEN, PSMB1, PSMB2, PSMB4, PSMB5, PSMB8, PSMB9, PSMC3, PSMD4, PSMD8, PSME1, PSME2, PTBP1, PTEN, PTGS1, PTK7, PTMA, PTMS, PTP4A1, PTP4A2, PTPN12, PTPN6, PTPRB, PTPRC, PTPRE, PTPRF, PTPRG, PTPRM, PTTG1IP, PUF60, PURA, PXDN, PYCARD, PYURF, QKI, QSOX1, RAB10, RAB11A, RAB11FIP1, RAB13, RAB14, RAB25, RAB2A, RAB31, RAB32, RAB34, RAB4A, RAB5C, RAB7A, RAB8A, RABAC1, RAC1, RAC2, RACK1, RAI14, RALA, RALGPS2, RAMP2, RAMP3, RAN, RANBP2, RAP1A, RAP1B, RAP2B, RAPGEF1, RAPGEF5, RARRES2, RASGEF1B, RASIP1, RASSF4, RASSF7, RB1CC1, RBCK1, RBFOX2, RBM17, RBM25, RBM39, RBM47, RBM6, RBM8A, RBMS1, RBMX, RBP1, RBPJ, RBPMS, RCN1, RCN2, RCN3, RDX, REEP3, REL, REX1BD, REXO2, RGCC, RGS1, RGS10, RGS13, RGS2, RGS3, RHEB, RHEX, RHOA, RHOB, RHOBTB3, RHOC, RHOG, RHOJ, RHOQ, RILPL2, RIOK3, RNASE1, RNASE6, RNASEH2C, RNASET2, RND3, RNF13, RNF130, RNF145, RNF149, RNF213, RNH1, RNMT, ROBO4, ROCK1, ROCK2, ROMO1, RPL10, RPL10A, RPL11, RPL12, RPL13, RPL13A, RPL14, RPL15, RPL18, RPL18A, RPL19, RPL21, RPL22, RPL22L1, RPL23, RPL23A, RPL24, RPL26, RPL27, RPL27A, RPL28, RPL29, RPL3, RPL30, RPL31, RPL32, RPL34, RPL35, RPL35A, RPL36, RPL36A, RPL36AL, RPL37, RPL37A, RPL38, RPL39, RPL4, RPL41, RPL5, RPL6, RPL7, RPL7A, RPL8, RPL9, RPLP0, RPLP1, RPLP2, RPN1, RPN2, RPS10, RPS11, RPS12, RPS13, RPS14, RPS15, RPS15A, RPS16, RPS17, RPS18, RPS19, RPS19BP1, RPS2, RPS20, RPS21, RPS23, RPS24, RPS25, RPS26, RPS27, RPS27A, RPS27L, RPS28, RPS29, RPS3, RPS3A, RPS4X, RPS4Y1, RPS5, RPS6, RPS7, RPS8, RPS9, RPSA, RRAGA, RRAS, RRBP1, RSF1, RSL24D1, RSRC2, RSRP1, RTF1, RTL8C, RTN3, RTN4, RUNX1, RUNX3, RWDD1, S100A10, S100A11, S100A13, S100A14, S100A16, S100A4, S100A6, S100A8, S100A9, S1PR1, SAMHD1, SAMSN1, SAP18, SARAF, SASH1, SAT1, SAT2, SBDS, SCAMP2, SCARB2, SCP2, SCPEP1, SDC1, SDC2, SDC4, SDCBP, SDF2L1, SDF4, SDHC, SDS, SEC11A, SEC11C, SEC14L1, SEC22B, SEC31A, SEC61A1, SEC61B, SEC61G, SEC62, SEC63, SELENOK, SELENOM, SELENON, SELENOP, SELENOS, SELENOW, SEM1, SEPHS2, SERBP1, SERF2, SERINC1, SERINC2, SERINC3, SERP1, SERPINA1, SERPINB1, SERPINB6, SERPINF1, SERPING1, SERPINH1, SERTAD1, SET, SEZ6L2, SF1, SF3B2, SF3B4, SF3B6, SFPQ, SFT2D1, SGK1, SH3BGRL, SH3BGRL3, SH3BP5, SH3GLB1, SH3PXD2A, SH3YL1, SHC1, SINHCAF, SIRPA, SKAP2, SKIL, SKP1, SLC11A1, SLC12A2, SLC15A3, SLC16A3, SLC18A2, SLC25A3, SLC25A37, SLC25A39, SLC25A5, SLC25A6, SLC2A3, SLC38A2, SLC39A1, SLC39A6, SLC3A2, SLC50A1, SLC75A1, SLC7A7, SLC8A1, SLCO2B1, SLK, SLPI, SLTM, SMAD5, SMAP2, SMCHD1, SMDT1, SMIM14, SMIM22, SMIM26, SMIM3, SMIM7, SMS, SNRK, SNRNP70, SNRPB, SNRPD2, SNRPD3, SNRPE, SNRPF, SNU13, SNX10, SNX2, SNX3, SNX5, SNX6, SOCS1, SOCS3, SOD1, SOD3, SON, SORBS3, SORL1, SOX18, SOX4, SOX9, SP100, SPAG9, SPARC, SPARCL1, SPATS2L, SPCS1, SPCS2, SPCS3, SPI1, SPINT1, SPINT2, SPON2, SPP1, SPPL2A, SPRY1, SPTAN1, SPTBN1, SPTSSA, SQOR, SQSTM1, SREK1, SRGN, SRM, SRP14, SRP72, SRP9, SRRM1, SRSF10, SRSF11, SRSF2, SRSF3, SRSF4, SRSF5, SRSF7, SSR1, SSR2, SSR3, SSR4, ST13, STAB1, STARD10, STAT1, STAT3, STAU1, STING1, STK17A, STK17B, STK4, STMN1, STOM, STX4, SUB1, SUCO, SULF1, SULF2, SUMF2, SUMO1, SUMO2, SUMO3, SVIL, SWAP70, SYAP1, SYF2, SYNCRIP, SYNE1, SYNE2, SYNGR2, SYNPO, SYPL1, TACC1, TAF1D, TAF7, TAGLN, TAGLN2, TALDO1, TAMALIN, TAOK3, TAPBP, TAX1BP3, TBCA, TBX2, TCEA1, TCEAL4, TCEAL8, TCEAL9, TCF25, TCF4, TCIM, TCP1, TECR, TES, TESC, TFG, TFPI, TGFB1I1, TGFBI, TGFBR2, TGM2, THBD, THBS1, THBS2, THEMIS2, THRAP3, THSD7A, THY1, TIE1, TIMM13, TIMP1, TIMP2, TIMP3, TJP1, TKT, TLN1, TM4SF1, TM4SF18, TM4SF4, TM9SF2, TM9SF3, TMA7, TMBIM1, TMBIM4, TMBIM6, TMCO1, TMED10, TMED2, TMED3, TMED4, TMED5, TMED9, TMEM106B, TMEM123, TMEM141, TMEM147, TMEM14C, TMEM165, TMEM176A, TMEM176B, TMEM204, TMEM205, TMEM208, TMEM219, TMEM230, TMEM238, TMEM255B, TMEM256, TMEM258, TMEM259, TMEM47, TMEM50A, TMEM59, TMEM98, TMOD3, TMSB10, TMSB4X, TNFAIP2, TNFAIP3, TNFAIP8, TNFRSF12A, TNFRSF13C, TNFRSF1A, TNFRSF1B, TNFSF10, TNFSF13B, TNS1, TOB1, TOMM20, TOMM7, TOP1, TOR1AIP2, TPD52, TPI1, TPM1, TPM2, TPM3, TPM4, TPP1, TPR, TPSAB1, TPSB2, TPT1, TRA2B, TRAM1, TRAPPC2L, TREM2, TRIOBP, TRIR, TSC22D1, TSC22D3, TSPAN3, TSPAN4, TSPAN8, TSPO, TST, TSTD1, TTC3, TUBA1A, TUBA1B, TUBA1C, TUBB, TUBB4B, TUBB6, TUFM, TWF2, TXN, TXNDC17, TXNIP, TYMP, TYROBP, UACA, UBA2, UBB, UBC, UBE2B, UBE2D2, UBE2D3, UBE2E3, UBE2H, UBE2S, UBE2V2, UBL5, UBXN4, UCP2, UFC1, UGCG, UHMK1, UNC93B1, UPP1, UQCC2, UQCR10, UQCR11, UQCRB, UQCRH, UQCRQ, USF2, UTRN, VAMP5, VAMP8, VAPA, VASP, VCAN, VCL, VCP, VDAC1, VDAC2, VDAC3, VEGFA, VEGFB, VGLL4, VIM, VKORC1, VMP1, VPS28, VPS29, VPS35, VSIG4, VTN, VWA1, VWA5A, VWF, WASF2, WASL, WDR1, WDR83OS, WEE1, WSB1, WWTR1, XAF1, XBP1, YBX1, YBX3, YES1, YIF1A, YIPF3, YPEL5, YWHAB, YWHAE, YWHAG, YWHAH, YWHAQ, YWHAZ, ZBTB20, ZBTB38, ZCRB1, ZEB1, ZEB2, ZFAND5, ZFHX3, ZFP36, ZFP36L1, ZFP36L2, ZFYVE16, ZKSCAN1, ZNF281, ZNF331, ZNF428, ZNF706, ZNHIT1, ZYX
Column: 12967_2024_5854_MOESM2_ESM.xlsx-Supplement_Table_9-Unnamed_6

Paper: PMC11568536 (part 1 of 2)
